Paper: PMC12294328
Source: Rummagene, which extracts columns of genes from supplementary tables. Genes are given as human symbols even where the study used another organism, and not in the table's order.

Column: ijms-26-06623.nxml-Table_5-Target_Gene
Genes (103): FAM222B, IGF1, PSG2, NUSAP1, NSUN5, PPP2R2D, TLCD2, RTL6, VEGFA, BCL2, AKT1, ZNF667, CCNA2, TXNL4B, PSG11, SPRR2F, SACK1F, CFAP107, PLPP7, POC1B, PDX1, STARD6, OSBPL5, CCND1, GPRIN2, GPBAR1, TNFSF14, RPRD1B, COL10A1, FICD, CLCA4, TTK, RIBC2, NNAT, PTEN, TSSK6, C1orf216, LPAR1, PSG3, FOXO1, PRR15L, CDC25C, SRF, SMAD4, CCDC90B, RNF41, ARPP21, GALNT14, NFAM1, KLHDC1, SAMD12, CENPF, KCNC3, ADAMTS3, CDKN2A, IL17A, TMEM114, BSPRY, BIRC5, ITPKB, CSF2, TRIP13, NLRP11, SPRR2E, PARK7, JDP2, XKR4, PYCR1, CLIC4, CDCA5, RRP36, PEX12, MYNN, MMP9, GNGT1, KLHL35, ARMH4, RNF186, CLCN2, SEC63, SPRR2A, IER3, HTN3, PDCD6, MT-ND4L, MSI1, MCM10, SYP, B4GALT5, TOP2A, SEPTIN5, SYT12, GBGT1, MED10, ARK2C, SHARPIN, SRL, CCDC142, CDK2, TRAF1, FN3K, CHIC1, GGT6
